Paper: PMC8677948
Gene lists read by software from the paper's tables and supplementary files (Rummagene). Names were converted to human gene symbols, whatever the organism studied; row order is not kept.

Column: medi-100-e28321-s004.txt--A
Genes (57): ADAMTS1, ADCY2, ADM, AGR2, AOC2, ATF3, CCL24, CCN1, CLN6, CYP2R1, DUSP1, EFNA2, EGFR, FOSL2, FSTL3, GADD45A, HES1, HILPDA, IER2, IGF1R, IL11, JUN, KLF2, KLF4, KLF5, KLF6, KLF9, LDLR, LONRF1, MAFF, MYC, NFIL3, PDE4D, PDYN, PF4V1, PID1, PIGA, PLIN2, PPP4R4, RGCC, RHO, RND3, RPUSD2, SIK1, SLC16A7, SLCO4A1, SNAPC1, SOCS3, SOX9, SPMAP2, STC2, TCIM, TH, VEGFA, WASF3, ZFP36, ZNF107
